Paper: PMC9520454
Gene lists read by software from the paper's tables and supplementary files (Rummagene). Names were converted to human gene symbols, whatever the organism studied; row order is not kept.

Column: Table_2.xlsx-Sheet1-Gene_names
Caption: fractions 3-5 from SEC were subjected to quantitative label-free proteomic analysis. A total of 1**2**  Click here for additional data file
Genes (1109): ITGA1, CDH13, LRRFIP1, CNP, LPXN, CSRP1, PGK1, TOMM22, LSM2, PSMD6, ADRM1, CFB, SMC6, RTN4, CTSW, EBP, TRPV2, UROD, PDCD6IP, CPN1, RPN2, PIAS1, EIF4A3, CCT4, PDIA6, PRKDC, SRP68, EIF3G, EIF3E, FCGR3A, CORO1A, COPZ1, PRMT5, DOCK10, ALDOC, DDX46, CLDND1, CS, RPS27, VAMP8, NT5C, SRP54, PON1, LRRC59, ATP6V1A, UBE2N, APOM, RPL19, GPSM3, SPP2, BCHE, PPP1R18, HYAL1, ADSL, DYNLT1, TMEM59, LYN, ICAM1, RUVBL1, GNG2, SLC44A1, PRF1, RPL8, HNRNPA0, PSMA3, EIF3K, CRISP3, PABPC1L, ROBO4, LMNA, YWHAH, XPO5, AXL, PHB2, PIK3R1, ERH, EFTUD2, ADH5, SFXN1, EIF3B, MANBA, HSD17B10, SURF4, DDX5, TLN1, NAE1, NTN1, LUC7L2, NUTF2, CYRIA, CFI, USP8, RPL11, A1BG, RPS13, SEC24C, AIMP2, DNAJB11, SRSF7, ADGRG6, KNG1, PTPRE, EEF1G, ITGAL, DOCK8, RPS24, GNAI2, HAT1, CCR1, KIR2DL4, EIF4A2, RPA1, PEBP1, EPS15, PSMD1, PLXND1, TPI1, SYT11, EIF6, HEG1, RPL29, HNRNPM, NCAM1, DDX21, HSP90AA1, KYAT3, PSME4, LAT2, RPIA, NUCB2, C1R, AOC3, ARHGAP45, BID, ENG, MTA2, SLC1A4, SNRPD2, VARS1, ANXA5, SET, PRDX4, EHD4, COL6A3, HNRNPD, DLD, FETUB, GNA13, RPL38, COPG1, CLASP1, PARP14, S100A6, RTRAF, RCC1, PTPRC, FCGR3B, RPS8, ACO2, RPL21, RPL10A, VRK1, SYNCRIP, EDC4, DRG1, PSEN1, GET4, LMAN2, KIF23, PMM2, PPP6C, BTD, LNPEP, PPP1R7, ORC3, KCNAB2, RPL3, ATIC, PDIA3, UTP4, PSME2, MCAM, CCT8, UPP1, FERMT3, RPS20, LIG1, RBM4, PCNA, NARS1, PKM, STIP1, RPS18, GMFG, VPS4B, INTS3, NPTN, MDC1, ICAM2, HYOU1, CP, PARP1, RPS28, PSMB9, CKM, CNBP, SLC3A2, RBBP7, CNDP1, FTO, TF, PIP, PSMC3, ACTB, GP5, NPM1, PCBP2, SMU1, ZNF281, PRMT1, MCM5, LARS1, OSBPL3, COPS3, ME2, SH2D2A, MCM3, G3BP1, GPN2, ADGRF5, NIT1, STOM, SLC2A1, APEH, DNAJA1, TOMM70, FN1, ATP1B3, BZW1, DDX17, HNRNPU, JUP, LGSN, RPS9, RPS3, PTPRG, CPQ, ITGB7, GRWD1, UGP2, CMAS, COPA, PSME3, SLAMF1, RAB21, PTGES3, FARSB, FASN, CALR, ALCAM, ORM2, P4HB, PSMF1, CD2, GGH, CCT2, ITGB2, MTM1, CAND1, XRN2, RABGGTA, PSMD13, CD200R1, RPN1, SH2D1A, UBR5, DIS3, EEF2, SERPINF1, ORM1, ARPC2, FARSA, TIMP1, STRAP, NAGLU, UBA1, S100A11, PRDX5, KPNB1, ADAR, ANPEP, PFDN5, EHBP1L1, GPLD1, NOP56, ARHGAP1, GBP1, CDK2, GOLGA7, MIF, SERPINF2, HSP90AB1, UBE2M, LDHA, PPP5C, HK1, RPS17, MTHFD1, PSMB1, SKIC8, RPL12, TPM4, EIF3M, CLC, SPN, ITM2B, JAK1, SERPINB9, GTPBP1, ACTR1B, CYFIP2, BANF1, OLA1, CPNE1, TTR, TMEM138, DDX6, TARS1, SKP1, OSMR, LCP1, CFL1, ARPC1B, GYG1, IPO4, PSME1, HBB, RAB5C, DHX15, NOP58, ALDH9A1, CTSD, CDCA8, RHOG, CLU, MDH1, CASP8, RBP4, STMN1, ECPAS, QSOX1, DYNC1H1, GNB1, ISOC2, STK10, ARHGAP18, FUCA1, LRP1, MAPRE1, HSPA9, HLA-C, RPL32, RCC2, APOF, RHEB, RNH1, C4A, RPS15A, ARHGAP15, EIF3A, RPL9, RPS12, PPP6R3, SERPINA3, RPS21, GSR, GFPT1, RRP9, HCFC1, RUVBL2, TYROBP, MON1B, XPNPEP2, COL6A1, ADGRL2, TPT1, APOC3, NIBAN1, POLR2H, PSMC4, GZMA, HLA-B, HP1BP3, SSBP1, UBE2C, MTREX, LGALS1, IFI16, H3C15, ACAT2, ADGRG3, TTLL12, EPRS1, YWHAE, TPM3, CORO7, ABRACL, HNRNPL, HK2, NDUFB9, F12, SUPT16H, RNF213, GLO1, ACTR2, DDX49, GHR, UGDH, PTTG1IP, IDH3A, PPP1R8, CETP, PSMD7, PRPF8, SNAP23, ATXN10, CARHSP1, XAB2, FAS, SH3BGRL3, LDHB, CLIC1, NIT2, UBE2L3, SMPDL3A, PAICS, SEC24B, UQCRC2, PGAM1, RPL5, NAA15, PPP2R1A, RPS29, FLOT1, PFDN2, DIAPH1, PGLYRP2, GMPS, ARPC4, RPSA, IDH1, IGL, NELFB, ACAA2, TAGLN2, METTL1, KPNA2, HNRNPLL, CDV3, BRIX1, VPS33B, DHFR, CD14, CSNK2B, HNRNPR, LCN2, DNM1L, HLA-A, AGT, PGM1, PSMB4, STMN2, SERPINB1, PSMD5, LAMP2, SSRP1, RALA, VASN, GIMAP5, RPS25, RPS2, CELF2, NUDC, YTHDC2, U2SURP, PDXK, SF3B5, LCP2, PAG1, NGDN, ABHD10, PSMC5, APRT, B4GAT1, GOT1, MGMT, PPA1, SCAMP2, LTA4H, SNX18, XRCC5, DPP4, ITGAX, ACADVL, PDCD5, RPLP1, DCTN1, IQGAP2, SNRPE, PSMB2, SAR1A, CLTC, RAB8A, HSP90B1, MTMR6, CIB1, SRRM1, EXOSC5, DARS1, SCFD1, CDHR5, SHMT2, MEMO1, RBBP4, NMT1, APOBEC3C, C1RL, CRYZ, CSTB, ARHGEF1, CTPS2, GNMT, USP39, XPO1, AK2, SH3BP1, SERPINA7, NUDT21, HNRNPA3, POLR1A, ARHGEF2, ABI3BP, RPS11, VDAC2, NPM3, PELP1, PROCR, ELAVL1, CDC23, VPS35, RFTN1, PMPCA, TWF2, PSMA2, GBP5, APOC2, TSPAN2, YWHAZ, PFKP, H1-5, DDX18, PSMA6, HINT1, EZR, CCDC171, EMG1, HP, VCP, COG2, SRPK1, CTPS1, ESYT1, NCSTN, APOH, STXBP2, SAMHD1, SAA4, IMPDH2, RSL1D1, RPL4, SNRNP200, HNRNPA2B1, GZMK, AFM, PRIM2, SHBG, SLC39A8, BLVRB, NDFIP1, WARS1, SEH1L, KPNA1, GAPDH, CXXC1, CD38, MED13, FBL, PLK1, RPL7A, VNN1, HSPG2, YWHAB, SNX17, ITGA4, SIRT2, HNRNPF, RACK1, APOC1, ATP5F1B, ENO1, FMNL1, CMPK2, TUBB4B, PCBP1, SNRPD1, CPSF7, COTL1, SLC35E1, PTPRJ, HSPA8, PVR, RALB, COPS2, UFL1, NOL6, CTBS, HSPA5, GRHPR, PSMA5, PDIA4, KLKB1, MYH9, FKBP4, ATP1A1, CA2, LCK, NHP2, SFN, HEATR1, YWHAG, HPR, FDPS, MCM7, ACOT7, CSF1R, DECR1, CCT6A, SRP14, B2M, FAH, IARS1, SNU13, TBL2, AZGP1, MTPN, CD44, SRM, AMBP, PTBP1, G6PD, PAFAH1B1, EIF5, EIF5B, COPB1, F8A1, ZAP70, TOMM34, PRSS3, PSMB10, RDX, LAGE3, PSMC2, COX5A, PLTP, IST1, TUBB, PRPF4, VDAC1, PICALM, RPS4X, ITGAD, GART, NUP205, TOP2A, RPLP2, CNTFR, WAS, BRCC3, SRP19, TMSB4X, MCM4, AKR1A1, MTX1, PSMD3, PREP, CDH1, LUC7L3, EGFR, AHSG, MB, NTRK2, IFT25, SF3B3, VTA1, FTL, ATG4B, AHSA1, ITGAM, ITGA2, PPP4C, SND1, BSG, MOGS, CTSC, ACTN4, ATRN, THOC6, GDI1, ABCE1, IQGAP1, NAP1L1, TRIM28, CACNA2D1, RPS16, SLC16A1, FGR, EHD1, WDR82, LIM2, EEF1E1, PSMD12, PSMB5, EML4, RPL14, SRI, SERBP1, CSE1L, TCP1, RPS19, PA2G4, VDAC3, SMARCD2, PSMG1, C1QBP, F10, DPYSL2, CCT3, TMCO1, C4B, BCAS2, RPS7, ZW10, ATP6V1C1, RPL6, YWHAQ, EED, CDH17, SF3B1, PDHB, PLAA, CUL1, UBE2L6, EXOSC6, EXOSC4, ISLR, HSPE1, PRPF19, DCK, ARFIP1, ACAP1, RPL15, RPA2, TAPBP, RAN, ITGB1, PARVG, HNRNPDL, ANXA6, DUT, GC, CEACAM1, TSG101, EEF1B2, HVCN1, ACTR3, TOP1, EIF4A1, FEN1, RTCB, LILRA3, NTMT1, MMP25, HSPH1, IPO9, KLRC1, ACLY, BST1, HGFAC, KIT, ENPEP, IMMT, DNM2, TFRC, MYO1G, PCMT1, MCM6, CFAP69, GSTP1, SLC25A11, PACSIN2, TRAP1, SFPQ, EEF1D, ITGA6, DHX9, AHCY, OGN, SSB, TREH, GNAI3, PTGDS, WDR1, CA1, RPP30, SMC3, FLNA, SOD1, RPS10, HINT2, CCT5, SERPING1, UTP18, USP5, ADSS2, PGD, ARPC3, PDGFRB, TBCA, SNRNP40, LSM5, ABCF1, RPS5, IL1R2, ZC3HAV1, FLOT2, NQO1, MYBBP1A, PEPD, CPN2, HPX, TYMP, C3, TALDO1, RARS1, RAB7A, SLC1A5, PRPS2, COPS8, PDCD1LG2, SH3BGRL2, HNRNPK, RPS14, VTN, HNRNPUL1, SELL, VIM, ITIH4, ARPC1A, GPNMB, APOBEC3G, ALDOB, SNRPB2, CDHR2, SCAMP3, CEMIP2, C2, GLMN, RP2, MSN, SSR4, PI16, GNAS, LRG1, OSTF1, PPP1R16B, HSPA4, SEC23B, TNPO3, AKR1B1, LYPLA1, NCAPD2, MRI1, TUBAL3, CARM1, BUB3, PFN1, MZB1, PHB1, CAD, IPO7, NEDD8, PRDX6, ARHGDIB, IGFALS, CSK, LGALS3BP, RELCH, ART3, GLIPR2, GZMB, SHMT1, LCAT, APOA1, CPB2, STAT1, LAP3, MYG1, GRN, LUM, SMC4, S100A7, NME1, SUSD2, CHI3L1, MYL6, DIP2B, MATR3, SEC22B, TKT, IGSF8, PSMD11, MDH2, MERTK, TRMT112, TSPAN14, CCNB1, PPIA, LIMD2, EVL, MARS2, ITPA, SERPIND1, ENPP4, GANAB, ANXA11, NCAPG, TTN, ALOX5AP, CANX, RAB14, PSMA1, FUCA2, DYNC1LI1, AASDHPPT, LAMP1, SERPINA11, IL6ST, RPL18, PLXDC2, TIMM13, APOD, SERPINA6, CAPZA1, RPL7, ANXA7, CD81, HBD, SEC23A, B4GALT1, GBP2, TUFM, GDI2, XPO7, HLA-DPA1, FBXO44, TUBA1C, ALDOA, EIF3H, CD99, ILF2, ACTG1, PSMC6, STX11, MACROH2A1, BABAM2, CAP1, CYRIB, TRIM25, MTAP, HNRNPH1, PTPN1, GSTO1, NONO, TBC1D10C, RRP12, DDB1, PLPBP, RNF123, GNLY, SRP72, PSMB8, TCAF2, PLP2, DNPEP, ILK, LYPLA2, EIF3L, LAT, SERPINA1, TNFAIP8, RPL30, GSK3B, PPP1CC, ELAC2, UMPS, CAPZA2, SRSF3, PPP2R1B, SELENBP1, SNRPA1, COPB2, MYO1F, EIF3F, RPA3, LRCH4, ACE, BUD23, EIF4G1, EIF2S2, H2AC21, MCM2, OXSR1, PARP9, NAMPT, CDC42, NHERF1, LRRC47, SDHA, GLUL, RPL17, PSD4, NANS, PSMB3, MRC2, CUL4A, LSP1, COPS4, PYGB, AMPD2, EIF4G2, PEBP4, CDK1, IDH2, HBA1, UNC45A, XRCC6, FBXO6, DNPH1, SLTM, WDR36, TNFRSF1B, PDLIM1, ADAM10, MX1, RANBP1, TRMT6, YARS1, RAB8B, PSMD2, CCAR2, TES, PRDX1, CCT7, TUBA4A, DPEP2, COG3, GTF3C5, GZMM, RPL28, ACTR1A, ERN1, S100A9, FAM120A, H3-3A, PSMA4, ARHGDIA, SLAMF7, PARK7, NAGK, HSPD1, NAA50, EPB41, CD48, RPS3A, KARS1, UBR4, H4C1, EIF3I, TGFBI, APOA2, KRT6B, SLC7A5, SF3A1, TPP2, LBR, BST2, OTUB1, SLC4A7, HMGB2

Column: Table_1.xlsx-Sheet1-Gene_names
Caption: reproducibly identified across the DG-UC samples and 1211 proteins across the SEC samples ( **Supplementary Tables 1**)  Click here for additional data file
Genes (1167): IQGAP1, ARHGAP1, U2AF1, TRIM28, LGALS1, OTUB1, AFM, PA2G4, GZMH, SF3B3, CAST, CTSC, LCAT, SCARB1, ANP32E, NDUFA8, RPS7, SHBG, REEP5, FETUB, SH2D1A, APOC3, A1BG, PI16, UTRN, UBE2I, STK38, PARP1, CP, PEF1, VPS4B, LUM, ACSL1, DLG1, RUVBL2, TMEM79, SRGAP2, ATP5F1C, PRPF19, ITGAX, MCM7, PHACTR4, BAX, CHMP5, DRG1, HFE, HNRNPA2B1, RPL28, ITGA6, SACM1L, PAFAH1B3, UGP2, NCR2, DTX3L, RUVBL1, YWHAZ, SLC16A1, YWHAG, IQGAP2, NARS1, RPL5, FMNL1, CPN2, SURF4, H2AX, FOXRED1, TAP2, NUDC, CRK, COMMD9, VSIR, MTAP, CUL1, TMPO, STMN2, TSPAN14, PDIA6, APOBEC3C, ITGB5, EIF2S2, GYPC, FABP5, SEC61B, CD3E, CC2D1A, PRKCSH, SEMA4A, PVR, RPS6, CTDSP1, LARS1, SRM, MAPK14, IL32, EIF4B, ZYX, CYRIB, WIPF1, H2AC21, ARCN1, PICALM, C4B, GLIPR2, RPL27A, DZIP3, RPL4, RPS24, EVL, EIF2S1, CD101, FKBP1A, PTMA, IGL, IGF2R, CD82, RACGAP1, CDH13, CRKL, HGS, GSPT1, PAG1, PSMC6, SLC38A1, RAN, NUCLEOLIN, RPL19, LRPPRC, CCT8, CCDC124, KPNB1, VAMP5, RAB10, RPL18A, SLAMF1, SLC20A1, CAD, YWHAQ, FAM3C, GPRIN3, HMGB2, SHKBP1, RAP1B, SND1, STMN1, ITCH, HNRNPM, SLC7A5, GOLGA7, DR1, STUB1, FLNA, SEC61A1, RPS9, MAPRE1, GNA13, GOSR1, PRSS3, LIN7C, PTBP1, RARS1, TTYH3, HLA-B, SLC4A2, RPA3, GLUL, LMBRD1, ARPC1B, CD2AP, HDGF, RPS12, AKR1A1, TMOD3, RALB, HLA-A, PRRC2C, GLO1, CNDP1, PABPC1, TBP, HSPA9, AHNAK, STIP1, SLC25A11, USP5, LASP1, DPP4, CKM, SERINC1, GNB1, ARHGAP30, GBP5, RAB7A, ACTB, PFDN1, TBCA, PSMD12, ARMC6, CCT5, STXBP2, MYO1G, LCP2, TPM4, PLXDC2, SERBP1, NUDT21, RPL7, GNG2, RPL6, RANBP1, PFKP, GMFG, TUBB8, DEK, NDUFB10, UBE2L3, CTSW, SELPLG, NOTCH1, RPS18, MACROH2A1, ARHGAP25, TSTD1, CA1, ALCAM, CHMP6, RALY, EIF5B, CD48, APOF, DHX9, PLEKHO1, APOC2, GPSM3, TNIP2, PARK7, IL2RG, CANX, DOCK2, PPIA, PFKL, IL18R1, IDH3A, IL4R, RGS19, LMAN1, SYNCRIP, DDX6, RPN2, ORM1, ITGB6, H2AC6, CD80, EHD4, CMTM6, NIBAN1, SRP72, NUP210, CCT4, YARS1, VAMP8, SFT2D3, ARHGDIB, CCT6A, RPS17, NPTN, EIF4H, SLAMF7, HNRNPA3, CAPZB, MT-CO2, RPSA, VTA1, CTSD, PRDX6, NRAS, RPLP2, ENSA, CYCS, CAPZA1, TNFRSF1A, TMEM205, HSPH1, ACTN4, XPO1, ATP6V0D1, CD83, GZMK, PSTPIP1, TMEM198, ARPC3, SLC4A7, DOCK8, DEF6, PGK1, ESYT1, IGFALS, FDPS, EIF1, PRAF2, APOC1, ADAM17, SPCS3, MCM4, RPL17, LAMTOR1, RPS14, ELAVL1, TRPV2, SLC25A10, SRRM1, ERN1, LAMTOR5, LGALS3, TYMP, ITGB1, LDHB, CD151, HMGA1, NDUFS3, CD200R1, CDH17, APMAP, LRCH4, MYH8, TMEM237, STOM, PTGDS, ADAM2, TKT, ELOB, CHMP2B, ABI3, HNRNPH3, RDX, ADD1, SASH3, PON1, PDIA4, TFRC, DIAPH1, HCLS1, FARSA, COPA, PLCG2, PPP1CA, DARS1, LSM5, RPL37A, CD14, CPD, BCHE, CLTA, FKBP11, KATNAL2, P4HB, CHMP1A, NIT2, PPIB, ITGAL, HEXA, TIMM44, EML4, STXBP1, TPM3, PSEN1, MIF, SERPINB1, SNRPA1, EEF1B2, ARPC4, ICAM1, RPS3, SNX3, LCP1, TOLLIP, CNP, HNRNPU, TNFAIP3, STK24, APOA2, XPNPEP1, CAPRIN1, WAS, AHSG, AZGP1, RPLP1, GMPS, ANXA6, ECE1, HNRNPA0, PFDN4, HSP90B1, SPTLC1, STXBP3, SNAP29, PABPN1, SLC2A1, GPR15, GPR84, MRI1, TSG101, MTM1, NTMT1, RPL8, NCAPG, ITGAM, SLC30A1, RCN1, ACP2, NAGLU, DDOST, RPS13, TXLNA, IPO7, RPL24, TF, DNAJC3, NCR3, KRT18, GNAS, PRPF8, RAB27A, CCM2, PSMC2, DSTN, RPL29, GDI2, LRG1, PHB1, JPT1, VPS28, PFN1, VDAC2, LRRC59, C1RL, ILF2, UQCRB, NAPG, RPL11, SEC23B, RPN1, CPNE1, VARS1, PRELID1, RPL35, ZDHHC5, CHMP1B, RPL14, HNRNPL, APOBEC3G, PRF1, SNRPD2, COTL1, ARL6IP5, RAB8B, CHMP4B, HLA-C, ERH, VPS35, MT-ATP6, MCM6, FKBP3, PSMC3, IPO5, RPS11, TMEM33, STX11, SHC1, GRN, TYROBP, ATP6V1E1, ITM2B, RPL18, IFI16, APOH, LAPTM5, JAK1, ATIC, IDH2, PLTP, PCBP1, FLNB, RPL10A, SLC38A5, SOD1, IL27RA, PSMD8, KIF14, UGGT1, EMC1, PROCR, SHCBP1, MBNL1, PTMS, PSMB2, AIMP2, RPS5, F11R, IL16, TIMM50, CCL3, SPP2, GP1BA, WDR18, DDX17, TRAT1, WARS1, LMNB1, TMEM123, MYBBP1A, AMBP, PTPRG, SPN, RAB5A, HEXB, VCP, TARDBP, SLC1A5, SKP1, CALR, RASAL3, SFXN1, TTC1, LYN, XRCC5, TXNIP, TRA2B, EEF1G, LRRC8C, UBE2L6, DYNC1H1, KHSRP, CREG1, UBE2M, ALOX5AP, SERPINA6, ACAP1, MOGS, RAB21, CXCR4, SRSF3, PEPD, WDR77, EZR, MZB1, SFPQ, PIN1, SLC43A3, GPLD1, SF1, RPS25, RASA2, AQR, PSMB10, RPS27A, PTPRA, HLA-E, GSTK1, CERS2, PAFAH1B2, NACA, PEBP1, FUBP1, NF2, RPS15A, H1-5, CCT7, HNRNPH1, STOML2, GSTP1, SUB1, FAH, FKBP2, PTGES2, RPL21, HK1, FBXO6, CD99L2, RSL1D1, GPI, ARHGAP18, H2AC7, ACTG1, TXNDC12, EEF1E1, TPI1, EHBP1L1, LYPLA2, BTN3A3, RAB8A, RHOA, YBX3, VNN1, CYB5B, PFDN2, LILRB1, CORO1A, RPL32, PRKDC, AHCYL2, RPL36, MAPK15, TTR, SMC2, CSTB, HMGN2, TBC1D10B, PLCG1, SERPING1, LRP10, FLVCR1, MYO3A, PRRC2A, RPS8, YWHAH, WFS1, CD38, PIR, OSTF1, ALDH1B1, HSPA8, SSBP1, PHB2, ATP1A3, FUCA2, MTPN, CD37, VIM, ATL3, SLC39A14, LAMP1, SNTB1, HBB, ARF6, NDUFA10, TUBA4A, NAPA, RPL15, LYPLA1, H2BC13, ATRN, ATP1A1, LAP3, RANGAP1, RNH1, SLC19A1, ETF1, SSR4, H2BC26, LPXN, TES, CFI, C1R, UBE2V1, SF3B1, NCAM1, SPPL2A, U2AF2, NDFIP1, BTD, UQCRC1, SH3BP1, ANXA11, KARS1, PDCD6, SH3BGRL, RRAS2, GIMAP5, CDC42, SYT11, GZMA, SERPINF2, MBP, H1-3, CD44, SNRNP200, PRKAR1A, CRISP3, GYG1, HSPE1, EIF3J, HBA1, CNN2, RPS28, PGD, PPP1R14B, HSPA5, ITGB2, GART, DLD, ALYREF, HNRNPK, PLP2, DNAJB1, EIF4G1, CLTC, APOE, FTH1, PSMA1, PRDX3, ANPEP, GHR, BST2, KNG1, HEG1, SCRIB, DNAJA1, FLOT1, HSD17B10, UNC45A, TNF, ATP6V1G1, PLEK, GCH1, HSD17B4, TRMT112, COX7A2, CDC42SE1, DNPH1, TOP1, G6PD, BDH1, RNF31, FASN, RPL30, ACTR3, ADGRL2, H3-3A, MITD1, ACOT7, RNF149, CALU, HMCN1, SEMA4D, LCK, SRP14, ACTR1A, CLDND1, TCP1, RBCK1, MANF, CLIC1, EEF1D, PGLYRP2, WFDC3, NUCB2, NOP56, LAT2, HYOU1, SHMT2, DLAT, PSMA5, ATP5F1B, MSN, IARS1, H1-4, MYH9, HPR, QSOX1, HARS1, VAMP2, GANAB, ATP1B3, H4C1, NDUFS1, STX16, PIP5K1A, CHI3L1, STX8, IGSF8, ORM2, RPS16, RPS3A, PGAM1, CLTB, ANO6, TRAF1, ALDOA, HNRNPAB, PDCD5, MYL6, CD47, PDIA3, EEF2, ARPC5L, LARP1, SRP9, RHOG, LAT, APEX1, TMEM59, TNFRSF1B, TMC8, TUBA1B, SLC39A10, APOD, RPS4X, PSMD6, ACSL4, PSME2, EVI2B, TUFM, ARHGDIA, SF3B2, PKM, GRHPR, TMC6, SCAMP1, ATAD3A, MYO1F, CDC50A, TMEM109, PTAFR, RABAC1, SUPT16H, MCM3, LAMP2, SNX18, MPST, ENO1, GNAI3, RPL22, MINK1, UQCRC2, PALM2AKAP2, RPL7A, G3BP2, LSP1, ELOC, CEMIP2, DUT, AGTRAP, ADAM10, GAPDH, HP, RPL3, TLN1, RPL12, PSMD2, CCR1, SERPINA1, DKC1, PSMB8, HSP90AA1, SLC44A1, PPA1, HLA-G, NMT1, CCT3, LAIR1, KCNA7, VPS4A, TNIK, UBE2V2, HSPD1, IL6ST, CIB1, GDI1, CUL4A, OXCT1, DHX15, PSMA6, SUSD6, PREP, NAP1L4, ZDHHC20, DNAJB11, NAMPT, ACAT2, CSRP1, AKR1B1, CSK, HBD, SAMHD1, HPRT1, RPF2, SLC3A2, PFDN6, CBL, YWHAB, ICOSLG, DNAJC5, BANF1, TPP2, FUCA1, RAC2, SLK, APOBR, PTPRCAP, APOA1, PTTG1IP, LDHA, MDH1, TNFAIP8, TAGLN2, SLC20A2, TBCB, SERPINA7, PSMD1, EIF3K, ENPEP, H1-2, CARHSP1, CFL1, GC, IPO4, HNRNPUL1, IKBKG, SPTBN1, YWHAE, RELL1, CDH1, UBA1, RCSD1, RALA, ANXA5, YBX1, TCIRG1, HINT1, PSMD11, CSF1R, BOLA2, RPL13, RPS21, CLU, SNAP23, TBC1D10C, STK10, RPS20, EVI2A, SLC1A4, ITGA4, LY6E, SEC11A, SFT2D2, RAP1A, GUSB, GRB2, LTB, SLAMF6, PLEKHO2, CROCC, RPL23, GNB2, DNAJC8, ITGA1, PSMD3, PIP4K2A, EFHD2, SCAMP2, DCTN1, ARPC2, ADGRG3, AGPS, SH2D2A, IL2RB, RFTN1, HVCN1, PTGES3, VASN, VCL, PDCD10, MTHFD1, ACLY, TANK, AGT, S100A6, HNRNPD, ESYT2, MYDGF, HNRNPUL2, SUMO1, EBP, SCAMP4, RAB14, XRCC6, NSUN2, RPL31, SIRPG, PRDX5, RCC2, BSG, MCAM, LMAN2, PDGFRB, SORD, VPS45, FKBP4, BIN2, KCNAB2, CBFB, CPB2, PAICS, SSB, MX1, DBI, TOP2A, WASF2, CORO7, RACK1, PSMD5, PTPN18, NPM1, AK2, KPNA2, PDCD6IP, SFN, DIP2B, LNPEP, HSP90AB1, C3, CCT2, CDK1, PRDX1, MOB1A, PSMD13, MDH2, APRT, LRRFIP1, CAP1, PSMD7, SLC7A1, TAPBP, HOPX, AHCY, SLC25A6, ZC3HAV1, DNAJA2, RBP4, APOM, PSME1, NHERF1, STX3, ARPC5, FCGR3A, GBP1, PCNA, SELL, PTPRC, G3BP1, STX4, ANXA7, INPP5D, ITIH4, GIMAP4, PAK2, EIF3F, DOCK10, CDCA3, EPRS1, IST1, VASP, TMSB4X, ITGB7, SERPINA3, IFITM1, GZMB, EGFR, CD247, VPS37B, PRKCB, GSR, CAPN2, ETFA, CS, IMPDH2, CD7, EDF1, GYS1, CNBP, ITGAD, CHORDC1, ANXA4, MMP25, TNIP1, SSR1, EIF3A, TMEM163, CD2, FLOT2, GGH, DNM1L, NEDD8, CDC37, CHMP2A, HNRNPC, ZDHHC18, CACYBP, FAS, PSMG1, PPP1R16B, COX5A, MFGE8, RPL9, GNAI2, SRP68, TRAP1, FYB1, SLC7A6, GBP2, EHD1, LRIG1, GOT1, SLC25A3, AHSA1, KIR2DL4, HADHA, PSMB4, MAP4K4, ACTR2, TPT1, ACADM, TXN, ACE, ERO1A, CD244, SH3KBP1, DDX5, SIGIRR, CTPS1, GNLY, HPX, DCTN2, SH3BGRL3, WDR1, RPS2, IFNGR1, CD53, RNF213, PPP1R18, DPYSL2, FERMT3, C1QBP, ATP5F1A, PTDSS1, CMPK1, RPS19, CCNB1, LBR, B2M, PCBP2, AAK1, TALDO1, HNRNPR, NME2, ME2, H3C15, CD81, RPA2, NAP1L1, KIF23, M6PR, MAT2B, PPP1CC, PTPRJ, PACSIN2, SCAMP3, ATP2B4, USP8, SRI, S100A10, ZAP70, GZMM, RBM39, EPB41, CD99, PSMA2

Column: Table_3.xlsx-Mitochondria-C_Mito; Table_3.xlsx-Mitochondria-T_C_Mito
Caption: in our dataset against lists of organelle proteins obtained from the UniProt knowledgebase ( **Supplementary Table 3**)  Click here for additional data file
Genes (48): BDH1, CS, ETFA, ACADM, HSD17B10, MDH2, CYB5B, OXCT1, VDAC2, NDUFS1, CYCS, COX7A2, UQCRB, SFXN1, SLC25A10, SLC25A6, GSR, DLAT, COX5A, ME2, NDUFB10, UQCRC2, ALDH1B1, ATAD3A, HADHA, NDUFA8, LDHB, IDH3A, IDH2, PRELID1, STOML2, NDUFS3, MT-ATP6, TIMM44, HSPE1, SLC25A11, SLC25A3, UQCRC1, PRDX5, GLUL, TRAP1, SSBP1, FOXRED1, TUFM, NDUFA10, SORD, MT-CO2, AK2

Column: Table_3.xlsx-Autophagosome-C_Autophagosome; Table_3.xlsx-Autophagosome-C_C_Autophagosome
Caption: in our dataset against lists of organelle proteins obtained from the UniProt knowledgebase ( **Supplementary Table 3**)  Click here for additional data file
Genes (5): RAB1B, ATP2A2, MAPRE1, RPN2, RALB

Column: Table_3.xlsx-lysosome-C_Lysosome
Caption: in our dataset against lists of organelle proteins obtained from the UniProt knowledgebase ( **Supplementary Table 3**)  Click here for additional data file
Genes (30): CLTB, GOT1, FUCA1, IFITM1, HEXA, PCYOX1, PDGFRB, CD81, VAMP2, FUCA2, CLTA, GUSB, SLC7A5, GGH, LAMTOR5, LAPTM5, CAPN2, HEXB, USP5, PRDX6, SHKBP1, NAGLU, CTSC, IFNGR1, MYH9, LMBRD1, SLC3A2, SCARB1, ACP2, CPQ

Column: Table_3.xlsx-lysosome-C_C_Lysosome
Caption: in our dataset against lists of organelle proteins obtained from the UniProt knowledgebase ( **Supplementary Table 3**)  Click here for additional data file
Genes (28): SCARB1, GGH, IFITM1, CLTB, GOT1, NAGLU, IFNGR1, HEXB, FUCA1, SLC3A2, PRDX6, LMBRD1, LAMTOR5, FUCA2, SLC7A5, CTSC, MYH9, USP5, ACP2, GUSB, VAMP2, SHKBP1, CLTA, PDGFRB, CAPN2, CD81, HEXA, LAPTM5

Column: Table_3.xlsx-Nucleus-C_Nuclus
Caption: in our dataset against lists of organelle proteins obtained from the UniProt knowledgebase ( **Supplementary Table 3**)  Click here for additional data file
Genes (310): HNRNPF, PSME3, NUCLEOLIN, LRRC59, TMEM109, PA2G4, NUCB2, NEDD8, APOBEC3B, U2AF2, OGFR, ZNF676, SNRPB, DR1, EEF1D, PIR, PSMA1, SF3B3, TXN, APOBEC3G, PRPF8, PSMC3, PCBD1, UBE2V1, BOLA2, MCM4, PAK2, EEF1A1, RPSA, SNRPD2, POLR3B, PSMC6, SF3B1, XRCC5, IPO7, KPNB1, TEX2, PRRC2A, KPNA1, HMGN2, LYN, AQR, PSMA5, SNRPA1, LYPLA1, CMIP, FBL, ZYX, LBR, MBP, PSMB10, FUBP1, AIMP2, RPF2, SAMHD1, BANF1, NUDC, TMEM33, TBP, PIP5K1A, S100A11, MBNL1, MCM3, DOCK10, SFN, PNO1, QRICH2, RACGAP1, NUP210, HNRNPA3, ILF2, HOXA4, GAPDH, PRPF19, TOP2A, XRCC6, ANP32E, PPP2R1A, PPP1R16B, PSMD11, EBP, ACTR2, PTGDS, HSPA1A, DDX19A, RPL11, RANGAP1, IFI16, HNRNPL, CSNK2A1, PABPN1, DNPH1, SH3BGRL3, DDX17, HNRNPA0, DEF6, MTDH, GNA13, EFTUD2, HNRNPD, CBX3, MRI1, RPL3, SMC2, MYBBP1A, PABPC1, LMNA, SSB, HMGB2, PTTG1IP, PSMB2, MTAP, DNAJC8, PCBP2, WAS, G3BP1, AHNAK, CLIC1, PKM, HNRNPR, EIF5A, ANP32A, PSMB8, EIF3K, UNC45A, SH3BP1, ACTB, RPS3A, HNRNPAB, PSMA6, CSTB, PCBP1, S100A6, YBX1, TRMT112, FABP5, DKC1, GCH1, SUMO1, DHX9, HINT1, MTPN, RUVBL2, TRIM28, ALOX5AP, ACTR3, PPIA, HNRNPM, IKBKG, IQGAP1, NOP56, ERH, LGALS3, TPP2, NME2, ENO1, APOBEC3C, RPS10, SND1, EPB41, PSMA7, LRRFIP1, LPXN, IMPDH2, HNRNPH3, DHX15, NAMPT, EIF3G, RSL1D1, SF1, EDF1, EEF2, PCNA, POLD1, PRKDC, RPA2, TARDBP, RAD21, SUB1, NUDT21, IPO11, YWHAE, RPS19, WDR77, SRGAP2, MCM6, MCM7, DRG1, CSRP1, CYFIP2, SUPT16H, FKBP3, CBFB, HOPX, ACTN4, WDR18, PTMA, KIF14, PDS5B, NTMT1, CFL1, XPO1, UBR4, DDX5, PIN1, TNIP2, CAD, STK24, HNRNPK, NR1D2, PPP1CA, KIF23, CMPK1, KRT8, IPO4, HNRNPU, SYNCRIP, SRSF3, COMMD9, MAPK14, PARP1, PSMB4, NAP1L4, IPO5, CNBP, SFPQ, NCK1, RPL5, CTDSP1, ALYREF, PRKCB, HNRNPA2B1, SRP68, IL16, UBE2N, HNRNPH1, DNAJB1, HNRNPC, SNRPG, MCM2, TOP1, LMNB1, NOTCH1, RALY, SPN, STAG2, LSM5, XPO5, DDX39B, SRRM1, PLEKHO1, NAP1L1, CPNE1, CACYBP, HNRNPDL, HNRNPA1, RUVBL1, TRA2B, SRA1, U2AF1, UBE2L3, PLTP, SRSF10, STIP1, SERBP1, ARPC4, RPA3, DIAPH1, IRF2BPL, SNRNP200, HDGF, MAGOH, COTL1, NCAPG, PSMA2, EEF1E1, MDFIC, MX1, HSP90AB1, ANXA11, RPLP0, STK38, HMGA1, VIM, ELAVL1, NPM1, ARPC1B, STUB1, KPNA2, YBX3, UBE2I, HNRNPUL2, CC2D1A, ZC3HAV1, SF3B2, GPS1, TNIP1, CSTF2, KRT18, RBM39, HNRNPUL1, PTPN18, DEK, RPS6KA3, DDX6, PTBP1, CCNB1, CSE1L, ARPC3, KHSRP

Column: Table_3.xlsx-Nucleus-C_C_Nuclus
Caption: in our dataset against lists of organelle proteins obtained from the UniProt knowledgebase ( **Supplementary Table 3**)  Click here for additional data file
Genes (283): EEF1E1, TXN, EPB41, SF3B2, TNIP1, CC2D1A, KHSRP, U2AF1, SPN, MYBBP1A, KRT18, HNRNPD, CLIC1, COTL1, UBE2L3, RPLP0, HNRNPU, NME2, ZYX, NUCB2, DNAJB1, TOP2A, IPO4, CSTB, KRT8, HNRNPUL2, TPP2, SRSF3, PABPC1, RPF2, IPO7, XRCC6, HMGA1, SERBP1, DOCK10, KIF23, DR1, DDX19A, HNRNPA3, SSB, APOBEC3C, STAG2, DKC1, GCH1, AIMP2, CSTF2, ERH, MX1, PTMA, LMNB1, UBE2N, NTMT1, CAD, MBNL1, SH3BGRL3, ZNF676, NAMPT, TBP, SFPQ, FKBP3, PIN1, PSMA6, EEF2, ANP32A, PRKCB, NEDD8, PSMA2, TARDBP, SNRPG, ELAVL1, VIM, WDR77, DHX9, NUP210, HNRNPA1, UBR4, APOBEC3B, SNRPB, PDS5B, TRMT112, NCAPG, DDX39B, NAP1L4, NAP1L1, MRI1, PTGDS, STUB1, ANXA11, UNC45A, RPL3, SNRNP200, RPL5, HNRNPAB, IMPDH2, ILF2, PCBP2, PRKDC, EEF1A1, CNBP, PSMD11, LRRC59, PSMA7, KPNA2, HNRNPR, GAPDH, MAPK14, DIAPH1, HMGN2, LPXN, RPS6KA3, SNRPA1, PSMA5, LBR, RALY, HNRNPA2B1, MTAP, IRF2BPL, STK38, PTTG1IP, ANP32E, MCM7, DRG1, ACTB, IKBKG, PIR, CBFB, RUVBL1, LYN, DDX5, HNRNPUL1, YBX3, BOLA2, WDR18, RPS3A, XPO1, PPIA, HMGB2, ARPC3, STIP1, CPNE1, DHX15, PKM, RSL1D1, RPL11, PSMB2, EDF1, ENO1, RACGAP1, SAMHD1, MCM4, HINT1, KPNA1, PLTP, SFN, LSM5, RBM39, UBE2V1, SRP68, SYNCRIP, EIF5A, DEF6, SNRPD2, ACTR2, ZC3HAV1, HNRNPL, PRRC2A, CMPK1, NOP56, PTPN18, CFL1, PTBP1, COMMD9, HOPX, HNRNPC, EIF3K, PSMB10, EEF1D, CSRP1, MBP, PCNA, LGALS3, FUBP1, IFI16, SRGAP2, GNA13, PRPF8, TNIP2, UBE2I, NCK1, CACYBP, CCNB1, PA2G4, PPP1R16B, G3BP1, CSNK2A1, IPO5, HNRNPM, PSMB8, SUB1, PSMC6, ARPC1B, FBL, PSMC3, APOBEC3G, NUDC, DEK, KPNB1, YWHAE, NUCLEOLIN, RUVBL2, SUMO1, LRRFIP1, EBP, XRCC5, MAGOH, IL16, HNRNPK, YBX1, PLEKHO1, S100A6, TRA2B, CTDSP1, SF1, ALYREF, MTPN, ACTN4, SRRM1, PRPF19, MCM6, RPA2, IQGAP1, STK24, TMEM109, TMEM33, RANGAP1, TRIM28, PABPN1, CYFIP2, U2AF2, ARPC4, SF3B1, RPS19, WAS, HNRNPA0, QRICH2, PCBP1, SUPT16H, AHNAK, RPS10, DNAJC8, SMC2, RPSA, BANF1, SH3BP1, HNRNPH3, KIF14, ALOX5AP, DDX6, ACTR3, NOTCH1, TOP1, PARP1, DDX17, PSMA1, HSP90AB1, SND1, NUDT21, SF3B3, HDGF, MCM3, FABP5, PPP2R1A, DNPH1, NPM1, HNRNPH1, HOXA4, PPP1CA, RPA3, AQR, LYPLA1, PSMB4, PIP5K1A, PAK2

Column: Table_3.xlsx-Cytolytic_granules-C_Cyto; Table_3.xlsx-Cytolytic_granules-C_C_Cyto
Caption: in our dataset against lists of organelle proteins obtained from the UniProt knowledgebase ( **Supplementary Table 3**)  Click here for additional data file
Genes (9): GNLY, GZMM, GZMH, GZMA, STXBP2, PRF1, GZMB, LAIR1, GZMK

Column: Table_3.xlsx-Plasma_membrane-Plasma_membrane; Table_3.xlsx-Plasma_membrane-Plasma_membrane_1
Caption: in our dataset against lists of organelle proteins obtained from the UniProt knowledgebase ( **Supplementary Table 3**)  Click here for additional data file
Genes (53): NCAM1, ITGAX, ITGB1, LAT, PVR, FCGR3A, CD244, GPR84, ITGA4, HFE, CD14, CD247, CD101, CD7, CD44, TYROBP, CEMIP2, NCR3, CD200R1, CD47, HLA-C, CD99L2, CD2AP, CD80, HLA-E, IFNGR1, ITGAM, ICOSLG, ITGAL, ICAM1, CD48, TNFRSF1B, ITGB2, IL2RG, KIR2DL4, CD99, ITGAD, HLA-DPB1, CD3E, CXCR4, HLA-A, ITGB6, CD38, ITGB7, HLA-B, IL2RB, CD2, ITGB5, LY6E, SELL, NCR2, IL18R1, HLA-G

Column: Table_3.xlsx-EV_markers-EV_markers; Table_3.xlsx-EV_markers-C_EV_markers
Caption: in our dataset against lists of organelle proteins obtained from the UniProt knowledgebase ( **Supplementary Table 3**)  Click here for additional data file
Genes (33): RAB10, HSP90AA1, BSG, SLC1A5, GNAI3, ACTR1A, HSP90AB1, PSMA5, AP2A1, GNAI2, GNB2, GAPDH, EEF2, RPSA, CD151, FLOT1, PDCD6IP, HSPA6, TMEM237, RRAS2, FLOT2, H4C1, GNB1, TSPAN14, CD37, CD81, CD53, RAN, ATP1A1, CLTC, CD82, SLC3A2, TSG101
